Gene lists read by software from the paper's tables and supplementary files (Rummagene). Names were converted to human gene symbols, whatever the organism studied; row order is not kept.

Genes (30): CD93 C1QL2 C5 C1QTNF1 C8G C1QTNF3 C1S C9 CFHR5 CD55 C1R C2 C1QL4 C1QC C3 C1RL CFH CFB CR2 C4BPB C6 CFHR1 CFD CFHR4 C7 C1QTNF5 CFHR2 CR1 C4BPA CFI
Column: v1.xml-Table_1-Gene

Genes (9): CFD C1RL CR1 CFHR2 C3 CFHR1 C1QTNF5 C6 C9
Column: v1.xml-Table_2-Exposure

Paper: PMC13593046
